Paper: PMC8409400
Gene lists read by software from the paper's tables and supplementary files (Rummagene). Names were converted to human gene symbols, whatever the organism studied; row order is not kept.

Column: CAS-112-3871-s015.xlsx-Table_S1-Supplementary_Table_1_Primer_sequences_for_RT-PCR
Caption: for normalization control. The PCR primers used in this study are listed in Table **S1**  Table S1  Click here for additional data file
Genes (6): AR ESCO2 GAPDH LAMA1 LNPEP PGC
